Paper: PMC8093243 (part 3 of 3)
Gene lists read by software from the paper's tables and supplementary files (Rummagene). Names were converted to human gene symbols, whatever the organism studied; row order is not kept.

Column: 41467_2021_22643_MOESM4_ESM.xlsx-4_Trametinib_signature_genes-symb
Caption: by qRT-PCR in agnospheres and tumorspheres derived from metastatic colorectal cancer (mCRC729) or melanoma (mMS32**1**)  Supplementary Data 1
Genes (447): ABCA3, ABHD4, ACBD7, ACSBG2, ADAMTS10, ADCY9, ADD2, ADGRB2, ADGRL1, ADGRV1, ADM2, AFF1, AGPAT4, AHCYL1, AKR1A1, ALDH6A1, ALKBH5, ANKRD33B, ANKS3, AP2M1, ARFGEF3, ARHGAP33, ARHGAP35, ARHGEF17, ARID2, ARMC1, ASAP3, ASF1A, ATAD2, ATP2B3, AUTS2, B4GALNT4, BACE1, BAD, BARX1, BASP1, BEND5, BEX2, BEX4, BLTP2, BRINP1, BRMS1L, BTBD17, C19orf47, C1QL1, C21orf58, C2CD2, C5AR2, C8orf88, C9orf40, CALM3, CAMK1D, CAMKK1, CAND2, CAP2, CBS, CBX2, CCDC106, CCDC149, CCDC8, CCNE2, CCNF, CCNI, CD160, CDC25C, CDK16, CDK20, CDK5RAP2, CDKN2C, CDYL2, CFAP210, CFL2, CISH, CITED2, CLPSL2, CLTCL1, CNN3, CNTLN, COLQ, CPE, CPLANE1, CRIP2, CSAD, CTIF, CTNND2, CTXN1, CYP46A1, DAND5, DBN1, DBP, DCAKD, DCLRE1B, DDHD2, DHCR24, DHDDS, DIRAS2, DLGAP3, DNAAF8, DNMT3B, DOP1B, DPF1, DPF3, DPYSL5, DSCAML1, DTX3, E2F2, ECI1, ECPAS, EFHD1, EFS, ELF2, ELOVL5, EMILIN3, EML1, ENHO, EPB41, ERAL1, ERCC2, ETFDH, EVL, FADS1, FADS2, FAM120C, FAM161A, FAM171A2, FAM177A1, FAM184A, FAM241B, FANCC, FBN3, FBXO36, FECH, FGFR1, FLYWCH2, FOXA1, FOXN3, FRMPD3, FZD2, GALNT16, GAREM2, GEMIN2, GLIS1, GNA11, GNMT, GOLGA8H, GOLGA8T, GPR162, GPRASP2, GRK4, GSE1, GSTA4, H1-4, HAUS8, HDIP1, HECTD4, HMOX1, HNRNPR, HOMER2, HOXC10, HOXC11, HOXC13, HOXC4, HOXC6, HOXD10, ID4, IDH2, IGFBP5, INPP5J, IRX3, IRX5, JADE1, JDP2, JPT2, KANSL3, KCNB1, KCNK12, KCNK3, KCTD19, KIF1A, KIF7, KIFBP, KIRREL3, KLHDC9, KLHL26, KMO, KMT5C, KPNB1, KRABD3, LDOC1, LIFR, LIN37, LOXL1, LPCAT1, LRIG1, LRRC75B, LRTM3, MAD2L2, MAGED4, MAGED4B, MAGEE1, MAGI3, MAPK7, MAPK9, MAPT, MARK4, MAST1, MBD3, MED12L, MED16, MED29, MIA3, MPDZ, MPP2, MRTFA, MTCL2, MTSS2, MXD3, MYEF2, NAP1L3, NBPF20, NDRG3, NELL2, NEXMIF, NFIA, NFIB, NINL, NKX2-2, NKX6-1, NPDC1, NR3C1, NRSN2, NSD3, NT5M, NTN3, NUDT11, NUDT16L1, NUMBL, NUP210, NUTM2E, NXPE3, ODF2, OGDHL, OSCP1, P3H3, PACSIN1, PAF1, PALLD, PAPSS2, PAWR, PBX1, PDE7A, PEG10, PGBD1, PGD, PGRMC2, PIAS3, PIK3R3, PLCB4, PLEKHG4B, PLEKHH3, PNMA8A, POLA1, PPP2R1A, PRDM6, PRDX1, PRELID3A, PRKAA2, PRKACA, PRPS1, PRRT3, PSIP1, PTBP2, PTPN5, PXDN, PXMP2, PYGO1, RAB11FIP3, RAB18, RAB33B, RAC3, RAF1, RASSF1, RBM24, RBSN, REEP1, RERG, RFC4, RHBDL3, RNF26, ROR2, RRM1, RSPH10B, RTL6, RWDD2A, SALL2, SAMD11, SAP30, SCIMP, SCMH1, SCML2, SCN8A, SEC61A2, SEPHS1, SEPTIN1, SEPTIN3, SETBP1, SH2D5, SH3BP5L, SIPA1L3, SIX1, SLC12A5, SLC16A2, SLC22A17, SLC25A21, SLC25A29, SLC25A42, SLC29A4, SLIT1, SMC1A, SMIM17, SNAP47, SNAPC3, SNTA1, SOX12, SPAG5, SPC24, SPDEF, SPDL1, SPIDR, SRGN, SRSF12, ST3GAL3, ST6GALNAC6, STAU2, STC2, STRN3, SYDE2, SYNC, TAF9B, TBC1D31, TBL1X, TCEAL3, TCF19, TCP10L, TDP1, TDRP, TERF1, TFE3, TGFB3, THAP8, TIGD7, TLE2, TMEFF1, TMEFF2, TMEM130, TMEM132A, TMEM179, TMEM183A, TMEM240, TMEM63C, TMEM65, TMEM9, TMSB15A, TNFRSF13C, TOP3A, TOX, TP53I11, TRPC1, TTC6, TUBA1B, TUBB, TXNDC16, U2AF1L4, UBA1, UBE2E2, UBR7, UCK1, UCP3, ULK1, UNKL, USP1, USP2, UTRN, VASN, WASF1, WASF3, WDR24, WDR62, WDR76, WNT5B, WWC2, ZBTB21, ZDHHC15, ZFP28, ZFP82, ZHX1, ZIC5, ZIK1, ZMYND11, ZNF14, ZNF253, ZNF257, ZNF268, ZNF287, ZNF329, ZNF346, ZNF347, ZNF382, ZNF410, ZNF415, ZNF429, ZNF467, ZNF48, ZNF483, ZNF491, ZNF492, ZNF496, ZNF512B, ZNF518B, ZNF532, ZNF540, ZNF568, ZNF569, ZNF585B, ZNF606, ZNF607, ZNF610, ZNF615, ZNF665, ZNF669, ZNF675, ZNF695, ZNF718, ZNF726, ZNF730, ZNF736, ZNF737, ZNF75A, ZNF829, ZNF844, ZNF878, ZNF879, ZNF93, ZSCAN1, ZSCAN18, ZSCAN23, ZYG11A
